Paper: PMC11011151
Gene lists read by software from the paper's tables and supplementary files (Rummagene). Names were converted to human gene symbols, whatever the organism studied; row order is not kept.

Column: cells-13-00571.nxml-Table_2-Abbr_Name
Genes (5): COPS4, CLCN1, ATP23, PRDX4, PRDX2
